Gene lists read by software from the paper's tables and supplementary files (Rummagene). Names were converted to human gene symbols, whatever the organism studied; row order is not kept.

Genes (5): DBT, MTF1, SLC31A1, DLST, NFE2L2
Column: AMS-20-4-192414.nxml-Table_I-Gene

Paper: PMC11493043
